Gene lists read by software from the paper's tables and supplementary files (Rummagene). Names were converted to human gene symbols, whatever the organism studied; row order is not kept.

Genes (241): ACAD10, ACAP1, ACO2, ADCY7, AGER, AHI1, AIF1, ALDH16A1, ALDH2, ANP32B, ASCC2, ATF6B, ATP6V0D1, ATP6V1G2, ATXN2, B3GALT4, BACH2, BAG6, BATF3, BAZ2B, BLTP3A, BRAP, BRD7, BTN2A1, BTN2A2, BTN3A2, C16orf86, C1QTNF6, C2, C2orf92, C4A, C4B, CAMSAP2, CAPZB, CBLB, CCDC102A, CCDC88B, CCHCR1, CCN4, CCR6, CD226, CD247, CEP43, CIP2A, CMTM3, COL11A2, CORO2A, CSDC2, CSNK2B, CTSB, CUTA, CYP21A2, DDAH2, DDR1, DDX39B, DNAAF11, DOK6, DPP4, DRD4, DUS2, DXO, EDC4, EGFL8, EHMT2, ELOA, EPM2AIP1, ERI1, EXOC3L1, FADS1, FADS2, FARP2, FCRL3, FEM1A, FHL3, FLOT1, FOXK1, FYN, GALK1, GIGYF1, GLIS3, GOLGB1, GPANK1, GPR137, GTF2H4, H2BC11, HLA-A, HLA-B, HLA-C, HLA-DMA, HLA-DMB, HLA-DOA, HLA-DOB, HLA-DPA1, HLA-DPB1, HLA-DQA1, HLA-DQA2, HLA-DQB1, HLA-DQB2, HLA-DRA, HLA-DRB1, HLA-DRB5, HSD17B8, HSPA1B, HSPA1L, HSPB9, IER3, IFI30, IL12RB2, INPP5B, IQCN, IRF3, IRF7, KCTD19, KLF12, LRRC36, LRRFIP2, LY6G6F, MAPKAPK5, MARCHF7, MEI1, MFHAS1, MFSD6, MICA, MICB, MMEL1, MPIG6B, MPV17L2, MRPL10, MSH5, MSRA, MTF1, MUCL3, NAA25, NBL1, NEK6, NELFE, NEU1, NFE2L3, NKX2-3, NOSIP, NOTCH4, NPEPPS, NR3C2, OR2B8, PANX1, PARD6A, PCSK7, PDE10A, PDE8B, PGBD1, PHF20L1, PHTF1, PIH1D1, PITHD1, PKN3, PLEKHA1, PMM1, PNPT1, POU5F1, PPARG, PPP1R14B, PPP1R18, PPP1R3B, PRAG1, PRRC2A, PRSS16, PSMB7, PSMB9, PSORS1C1, PSORS1C2, PTPN22, PUSL1, RAB20, RAB2A, RAB5B, RERE, RNASET2, RNF39, RNF5, RPS26, RPS6KA2, RSBN1, RTKN2, SEPTIN2, SESN1, SF3A3, SFTA2, SGF29, SH2B3, SKIC2, SLA, SLC35G5, SLC44A4, SLC66A1, SNRPC, SNU13, SPATA13, SPRYD4, SULT1A2, SUOX, SYN2, TAF11, TANK, TAP1, TAP2, TATDN3, TCF19, TCHP, TCTN1, TEF, TGFB2, TICAM1, TMEM116, TMEM131, TNF, TNFRSF18, TPO, TRAFD1, TRANK1, TRMO, TTC34, TULP1, TYK2, UBAP2L, UTP11, VARS2, VAV3, VEGFC, VWA7, WHR1, ZBED3, ZBTB12, ZDHHC1, ZKSCAN3, ZKSCAN4, ZMAT5, ZMIZ1, ZNF184, ZSCAN16, ZSCAN26, ZSCAN9
Column: Table_1.xlsx-Table_S1_Significant_features-Unnamed_2
Caption: 2.38 × 10-6 across several SNP weight sets in AITD ( Figure 1 ; **Supplementary Table S1**)  Click here for additional data file

Genes (94): ACAP1, ACO2, ADCY7, ATP6V0D1, BACH2, BATF3, BLTP3A, BRD7, C2, C4A, C4B, CAMSAP2, CCDC102A, CCDC88B, CD226, CD247, CIP2A, CMTM3, CYP21A2, DOK6, DUS2, ELOA, EPM2AIP1, FADS1, FCRL3, FLOT1, FOXK1, FYN, GALK1, GIGYF1, GOLGB1, H4C13, HLA-DQA1, HLA-DQB1, HLA-DQB2, HSPB9, IL12RB2, INPP5B, IQCN, IRF3, IRF7, KCTD19, KLF12, LRRC36, LRRFIP2, MEI1, MSRA, MTF1, NEK6, NFE2L3, NKX2-3, NPEPPS, NR3C2, PCSK7, PDE10A, PDE8B, PHF20L1, PITHD1, PKN3, PLEKHA1, PNPT1, PPP1R14B, PRAG1, RAB20, RAB2A, RAB5B, RERE, RPS26, SESN1, SGF29, SLC44A4, SNRPC, SPATA13, SULT1A2, TANK, TATDN3, TCF19, TCHP, TEF, TENT4B, TICAM1, TMEM131, TMEM258, TNFRSF18, TPO, TRANK1, TULP1, TYK2, UBAP2L, VAV3, VEGFC, ZDHHC1, ZKSCAN4, ZMIZ1
Column: Table_1.xlsx-Table_S2_Colocalisation-Unnamed_1
Caption: 2.38 × 10-6 across several SNP weight sets in AITD ( Figure 1 ; **Supplementary Table S1**)  Click here for additional data file

Genes (109): ACAD10, ACAP1, ALDH2, ATF6B, B3GALT4, BACH2, BATF3, BAZ2B, BRAP, BRD7, C1QTNF6, C4A, C4B, CAMSAP2, CBLB, CCDC102A, CCHCR1, CCR6, CD226, CD247, CEP43, CIP2A, CMTM3, COL11A2, CYP21A2, DXO, ELOA, EXOC3L1, FADS1, FCRL3, FLOT1, FOXK1, FYN, GALK1, GIGYF1, GLIS3, GOLGB1, HLA-C, HLA-DPA1, HLA-DPB1, HLA-DQA2, HLA-DQB1, HLA-DQB2, HLA-DRB5, HSPA1L, HSPB9, ID1, IL12RB2, INPP5B, IRF3, IRF7, KLF12, LRRFIP2, MFSD6, MMEL1, MPV17L2, MRPL10, MUCL3, NBL1, NEK6, NEU1, NFE2L3, NKX2-3, NPEPPS, NR3C2, PANX1, PCSK7, PDE10A, PDE8B, PHF20L1, PKN3, PLEKHA1, PNPT1, PRAG1, PSORS1C1, PTPN22, PUSL1, RAB20, RNASET2, RPS26, RSBN1, RTKN2, SH2B3, SNRPC, SPATA13, SPRYD4, SULT1A2, SUOX, SYN2, TANK, TAP2, TCTN1, TEF, TGFB2, TICAM1, TMEM116, TMEM131, TPO, TRMO, TULP1, TYK2, UBAP2L, VAV3, VEGFC, ZBTB12, ZKSCAN4, ZMAT5, ZMIZ1, ZNF184
Column: Table_1.xlsx-Table_S3_Conditional_Analysis-Unnamed_2
Caption: 2.38 × 10-6 across several SNP weight sets in AITD ( Figure 1 ; **Supplementary Table S1**)  Click here for additional data file

Genes (174): ACAP1, ACO2, ADCY7, AGER, AHI1, AIF1, ALDH16A1, ALDH2, ANP32B, ASCC2, ATF6B, ATP6V0D1, ATP6V1G2, ATXN2, BACH2, BAG6, BAZ2B, BLTP3A, BRD7, BTN2A1, BTN2A2, BTN3A2, C16orf86, C2, C2orf92, C4A, C4B, CAPZB, CCDC102A, CCDC88B, CCHCR1, CCN4, CEP43, CORO2A, CSDC2, CSNK2B, CTSB, CUTA, CYP21A2, DDAH2, DDR1, DDX39B, DNAAF11, DOK6, DPP4, DRD4, DUS2, EDC4, EGFL8, EHMT2, ELOA, EPM2AIP1, ERI1, FADS1, FADS2, FARP2, FCRL3, FEM1A, FHL3, FLOT1, GIGYF1, GPANK1, GPR137, GTF2H4, H2BC11, HLA-A, HLA-B, HLA-C, HLA-DMA, HLA-DMB, HLA-DOA, HLA-DOB, HLA-DPB1, HLA-DQA1, HLA-DQA2, HLA-DQB1, HLA-DQB2, HLA-DRA, HLA-DRB1, HLA-DRB5, HSD17B8, HSPA1B, ID1, IER3, IFI30, INPP5B, IQCN, IRF3, KCTD19, LRRC36, LRRFIP2, LY6G6F, MAPKAPK5, MARCHF7, MEI1, MFHAS1, MICA, MICB, MPIG6B, MPV17L2, MSH5, MSRA, MTF1, NAA25, NELFE, NOSIP, NOTCH4, NPEPPS, OR2B8, PARD6A, PGBD1, PHTF1, PIH1D1, PITHD1, PMM1, POU5F1, PPARG, PPP1R14B, PPP1R18, PPP1R3B, PRRC2A, PRSS16, PSMB7, PSMB9, PSORS1C2, RAB2A, RAB5B, RERE, RNASET2, RNF39, RNF5, RPS6KA2, RTKN2, SEPTIN2, SESN1, SF3A3, SFTA2, SGF29, SKIC2, SLA, SLC35G5, SLC44A4, SLC66A1, SNRPC, SNU13, SUOX, SYN2, TAF11, TAP1, TAP2, TATDN3, TCF19, TCHP, TEF, TICAM1, TMEM116, TNF, TNFRSF18, TRAFD1, TRANK1, TTC34, UTP11, VARS2, VAV3, VWA7, WHR1, ZBED3, ZBTB12, ZDHHC1, ZKSCAN3, ZKSCAN4, ZSCAN16, ZSCAN26, ZSCAN9
Column: Table_1.xlsx-Table_S3_Conditional_Analysis-Unnamed_11
Caption: 2.38 × 10-6 across several SNP weight sets in AITD ( Figure 1 ; **Supplementary Table S1**)  Click here for additional data file

Genes (66): AKNAD1, ANKRD24, AP4B1, ASB13, ATP9B, C12orf42, C4A, CALML5, CAMSAP2, CAVIN2, CBLB, CD226, CD47, CDKN2A, CTLA4, DMRTA1, EIF3D, FOXE1, HAVCR1, HIBCH, HLA-DOB, HLA-DQB2, HLA-E, IFITM2, JRKL, LIAS, LY6G5B, MAP3K7, MB21D2, MICA, MS4A2, MTHFSD, NADK2, NDUFS5, NIPSNAP1, NTRK1, NTSR2, OAS1, PDE4B, PES1, PHRF1, POLR3H, PSORS1C1, RAB13, RAB2A, RASGRP1, RBPJ, RNASET2, SFT2D1, SKIC2, SLC25A4, SLC2A9, SS18, ST7L, STAT4, TAP2, TG, TIMMDC1, TIMP4, TMEM131, TMEM161A, TNFSF11, TRPC3, TTC21A, TUBAL3, ZSCAN23
Column: Table_1.xlsx-Table_S5_FOCUS-other_tissues-Table_S5_Causal_posterior_probabilities_for_genes_in_90_-credible_sets_for_AITD_TWAS_signals_in_other_tissues
Caption: 2.38 × 10-6 across several SNP weight sets in AITD ( Figure 1 ; **Supplementary Table S1**)  Click here for additional data file

Genes (546): ABHD6, ABI2, ABT1, ACAD10, ACAP1, ACD, ACO2, ACTRT3, ADAD1, ADCY7, ADM5, AGRP, AHI1, ALDH2, ANKS1A, ANO7, ANP32B, AP4B1, APOA1, APOC3, ARHGAP31, ARID5B, ARMC12, ASCC2, ATP6V0D1, ATXN2, B3GALT4, BACH2, BAD, BAK1, BAZ2B, BCL2L12, BCL2L15, BHLHE40, BLK, BLTP1, BLTP3A, BRAP, BRD7, BTN1A1, BTN2A1, BTN2A2, BTN3A1, BTN3A2, BTN3A3, C12orf42, C16orf86, C1QTNF6, C1orf122, CABP7, CAMK4, CAMSAP2, CAPSL, CAPZB, CARMIL1, CARMIL2, CAVIN1, CBLB, CCDC134, CCDC63, CCDC88B, CCL20, CCN4, CCR6, CCR8, CD226, CD247, CD28, CD302, CD44, CD6, CD69, CD80, CD86, CDC37, CDHR5, CDK2, CENPT, CEP128, CEP43, CFAP36, CHD7, CHRNA9, CIP2A, CLDN23, CLEC2D, CORO2A, CPT1C, CSDC2, CTCF, CTLA4, CTRL, CTSB, CUTA, CUX2, CX3CR1, CYP20A1, CYTH4, DAXX, DCLRE1B, DEAF1, DEFB134, DEFB135, DEFB136, DESI1, DHX58, DNAAF11, DNASE1L3, DOK6, DPEP2, DPEP3, DRD4, DUS2, DZIP3, E2F4, EDARADD, EDC4, EFCAB13, ELMO1, ELMO3, ENKD1, EPO, ERBB3, ERI1, ERP29, ESRRA, ESYT1, EXOC3L1, FADS1, FADS2, FAM117B, FAM149A, FAM167A, FAP, FARP2, FDFT1, FDX2, FEM1A, FEN1, FHOD1, FKBP2, FKBP5, FLT3, FOXE1, FOXK1, FYN, GABBR1, GARIN3, GATA4, GATAD2B, GCA, GCG, GFOD2, GHDC, GIGYF1, GLS, GNB2, GPR137, GPR18, GPR183, GPR25, GPS2, GPX5, GPX6, GRM4, H1-1, H1-2, H1-3, H1-4, H1-5, H1-6, H2AC11, H2AC12, H2AC13, H2AC14, H2AC15, H2AC16, H2AC17, H2AC4, H2AC6, H2AC7, H2BC11, H2BC12, H2BC13, H2BC14, H2BC15, H2BC17, H2BC3, H2BC5, H3C1, H3C10, H3C11, H3C12, H3C2, H3C3, H3C4, H3C6, H3C8, H4C1, H4C11, H4C12, H4C13, H4C2, H4C3, H4C4, H4C5, H4C9, HAVCR2, HAX1, HBS1L, HDGF, HDLBP, HECTD4, HEMGN, HFE, HIPK1, HMGN4, HORMAD2, HSD11B2, HSD17B8, HSPB9, HTRA1, ICAM3, ICOS, IFI30, IFIH1, IFITM1, IFITM2, IFITM3, IFITM5, IFNA13, IFNA2, IKZF4, IL12RB1, IL15RA, IL2, IL21, IL2RA, IL2RB, IL7R, ILDR1, ILRUN, INAVA, INPP5B, INSRR, IP6K3, IQCN, IRF3, IRF4, IRF7, ITGB3, ITK, ITPR3, JAK1, JUND, KAT2A, KCNH4, KCNH7, KCNK4, KCTD11, KCTD19, KIFC1, KLRB1, KPNB1, LCAT, LEMD2, LMNTD2, LPP, LRRC31, LRRC34, LRRC36, LRRIQ4, LSM4, LY75, LY75-CD302, MACIR, MAGI3, MANEAL, MAPKAPK5, MAS1L, MAST3, MATCAP1, MB21D2, MED7, MEI1, MFHAS1, MFSD6, MICOS10, MICOS10-NBL1, MLN, MMEL1, MOSPD3, MPV17L2, MSRA, MTF1, MTMR3, MTMR9, MYH15, MYL2, MYNN, MYRF, NAA25, NAB1, NANS, NBEAL1, NCBP1, NEK6, NEMP2, NEURL4, NF2, NFATC1, NFKB1, NKAPL, NKD1, NKX2-3, NOD2, NOSIP, NPEPPS, NRN1L, NTRK1, NUP210L, NUTF2, OLFML3, OR10C1, OR11A1, OR12D2, OR12D3, OR14J1, OR2B2, OR2B3, OR2B6, OR2H1, OR2H2, OR2J1, OR2J2, OR2J3, OR2W1, OR5V1, OSBPL7, PA2G4, PAFAH1B2, PAN3, PANX1, PARD6A, PCSK7, PDE10A, PDE4A, PDE4C, PDE8B, PFDN6, PFKFB3, PGBD1, PGGHG, PHETA1, PHF1, PHF20L1, PHF5A, PHRF1, PHTF1, PIK3R2, PIK3R5, PLCB3, PLEKHA1, PLEKHG4, PLGRKT, PLIN3, PMEL, PMM1, PNPT1, POGLUT1, POLR3H, POM121L2, POP7, PPARG, PPP1R14B, PPP1R3B, PPP4R3B, PRAG1, PRCC, PRDX5, PRMT1, PRR12, PRRG2, PRSS16, PRXL2B, PSKH1, PSMB10, PSMB7, PSMD14, PTPN11, PTPN2, PTPN22, PXK, RAB13, RAB2A, RAB3A, RAB5B, RAB5C, RAC2, RAD51B, RANBP10, RASGRP1, RASSF7, RAVER1, RAVER2, RBM17, RERE, RETNLB, RGL2, RING1, RIPOR1, RNASET2, RNF214, RPH3A, RPL41, RPL6, RPP14, RPS18, RPS26, RPS27, RPS6KA2, RPS6KA4, RRAS, RSBN1, RTKN2, RXRB, SASH1, SCAF1, SCAND3, SCGN, SCT, SH2B3, SH2D2A, SIDT2, SIK3, SKP1, SLC12A4, SLC15A3, SLC17A1, SLC17A2, SLC17A3, SLC17A4, SLC1A2, SLC35G5, SLC39A7, SLC45A1, SLC4A10, SLC9A5, SNRPC, SNU13, SNX20, SOX7, SPATA13, SPEF2, SS18, SSTR3, STAT1, STAT3, STAT4, STAT5A, STAT5B, STK25, SUOX, SYNGAP1, SYT6, TAF11, TAGLN, TANK, TAPBP, TBKBP1, TBR1, TBX21, TCF7, TEAD3, TEF, TENT4B, TERT, TFR2, TG, THAP11, TICAM1, TIMMDC1, TIMP4, TLR3, TMEM116, TMEM131, TMEM208, TMEM258, TMEM39A, TMEM71, TMEM95, TMOD1, TNFRSF11B, TNFRSF14, TNFSF11, TNKS, TOB2, TPO, TPPP3, TRAFD1, TRAT1, TRIM14, TRIM27, TRIM33, TRIM38, TRMO, TRMT112, TSNAXIP1, TSTD2, TTC34, TULP1, TYK2, UBAC2, UBAP2L, UBD, UQCC2, UQCR10, VAV3, VEGFB, VPS52, WDR46, XKR6, XPA, XRCC6, YRDC, ZBTB22, ZBTB9, ZC3H10, ZC3H7B, ZDHHC1, ZGLP1, ZKSCAN3, ZKSCAN4, ZKSCAN8, ZMAT5, ZNF165, ZNF184, ZNF311, ZNF322, ZNF365, ZNF391, ZSCAN12, ZSCAN16, ZSCAN23, ZSCAN31, ZSCAN9
Column: Table_1.xlsx-Table_S7_Unique_genes-Table_S7_Prioirtized_genes_identified_from_melanoma_GWASs_by_FUMA
Caption: 2.38 × 10-6 across several SNP weight sets in AITD ( Figure 1 ; **Supplementary Table S1**)  Click here for additional data file

Genes (391): ABCF1, ABHD16A, ABT1, ACAD10, ACAP1, ACO2, ACTRT3, ADAD1, AGER, AGO2, AGPAT1, AGRP, AHI1, AIF1, ALDH16A1, ALDH2, ANP32B, AP4B1, APOM, ARAP1, ARID4B, ARID5B, ASCC2, ATAT1, ATF6B, ATP6V1G2, ATXN2, B3GALT4, BACH2, BAG6, BAZ2B, BCL2L12, BCL2L15, BCL7A, BLK, BLTP3A, BRAP, BRD2, BRD7, BTN1A1, BTN2A1, BTN2A2, BTN3A2, BTN3A3, C12orf42, C1QTNF6, C2, C4A, C4B, C6orf136, C6orf15, C6orf47, CAMSAP2, CARMIL1, CARMIL2, CBLB, CCDC134, CCDC63, CCDC88B, CCHCR1, CCN4, CCR6, CD226, CD247, CD302, CD44, CD69, CD86, CDHR5, CDSN, CEP128, CEP43, CFB, CLEC2D, CLIC1, COL11A2, CORO2A, CSDC2, CSNK2B, CTLA4, CTSB, CUTA, CUX2, CX3CR1, CYP21A2, DAXX, DCLRE1B, DDAH2, DDR1, DDX39B, DEFB134, DEFB136, DHX16, DXO, EGFL8, EHMT2, ERBB3, ERI1, ERP29, ESRP2, FADS1, FADS2, FAM167A, FGD2, FKBP5, FKBPL, FLOT1, FOXE1, FOXK1, GABBR1, GALK1, GARIN3, GATA4, GIGYF1, GLIS3, GLS, GNL1, GPANK1, GPR183, GPSM3, GPX5, GPX6, GTF2H4, H1-1, H1-5, H2AC6, H2BC13, H2BC15, H2BC4, H3C12, HECTD4, HEMGN, HFE, HIPK1, HLA-A, HLA-B, HLA-C, HLA-DMA, HLA-DMB, HLA-DOA, HLA-DOB, HLA-DPA1, HLA-DPB1, HLA-DQA1, HLA-DQA2, HLA-DQB1, HLA-DQB2, HLA-DRA, HLA-DRB1, HLA-DRB5, HLA-F, HORMAD2, HSD11B2, HSD17B8, HSPA1A, HSPA1B, HSPA1L, ICOS, IER3, IL21, IL2RA, ILDR1, ILRUN, INPP5B, IQCN, IRF3, IRF4, IRF7, ITGB3, ITK, JAK1, JUND, KIFC1, KLRB1, LPP, LRRC36, LSM2, LST1, LTA, LY6G5B, LY6G5C, LY6G6C, LY6G6F, LY6G6F-LY6G6D, MACIR, MAGI3, MAPKAPK5, MARCHF7, MAS1L, MAST3, MCCD1, MEI1, MFHAS1, MFSD6, MICA, MICB, MLH1, MMEL1, MOG, MPIG6B, MPV17L2, MRPS18B, MSH5, MSRA, MTMR3, MTMR9, MUC21, MUC22, MUCL3, MYH15, MYNN, NAA25, NAB1, NCR3, NEK6, NELFE, NEMP2, NEU1, NF2, NFATC1, NFKBIL1, NKAPL, NKX2-3, NOTCH4, NRM, NTRK1, OLFML3, OR10C1, OR11A1, OR12D3, OR2B2, OR2B3, OR2H1, OR2H2, OR2J2, OR2J3, OR5V1, PBX2, PDE4C, PDE8B, PFKFB3, PGBD1, PHETA1, PHF1, PHF20L1, PHF5A, PHRF1, PHTF1, PIH1D1, PIK3R2, PIK3R5, PLEKHA1, PLGRKT, POGLUT1, POLR3H, POM121L2, POU5F1, PPP1R11, PPP1R18, PPT2, PRCC, PRMT1, PRR12, PRR3, PRRC2A, PRRG2, PRRT1, PRXL2B, PSMB7, PSMB8, PSMB9, PSORS1C1, PSORS1C2, PTPN11, PTPN2, PTPN22, RAB2A, RAB5B, RAB5C, RAC2, RASGRP1, RBM17, RERE, RETNLB, RING1, RNASET2, RNF5, RP1L1, RPH3A, RPL6, RPP21, RPS18, RPS26, RPS6KA4, RSBN1, RTKN2, RXRB, SAPCD1, SCAF1, SCAND3, SCGN, SESN1, SFTA2, SH2B3, SH2D2A, SIDT2, SIK3, SKIC2, SLC15A2, SLC17A1, SLC17A2, SLC17A3, SLC17A4, SLC1A2, SLC25A37, SLC35G5, SLC44A4, SLC45A1, SNRPC, SPATA13, STARD10, STAT1, STAT3, STAT4, SUOX, SYNGAP1, TAP1, TAP2, TBKBP1, TBX21, TCF19, TEF, TERT, TG, TICAM1, TIMMDC1, TIMP4, TLR3, TMEM116, TMEM71, TMOD1, TNF, TNKS, TNXB, TOB2, TPO, TPPP3, TRAFD1, TRIM14, TRIM26, TRIM27, TRIM31, TRIM38, TRIM39, TRIM39-RPP21, TRMO, TSBP1, TSHR, TSNAXIP1, TUBB, TULP1, UBD, UNK, UQCR10, VARS1, VARS2, VAV3, VPS52, VWA7, WDR46, WHR1, XKR6, ZBTB12, ZBTB22, ZBTB9, ZC3H7B, ZDHHC1, ZFP57, ZKSCAN3, ZKSCAN4, ZKSCAN8, ZMAT5, ZNF165, ZNF184, ZNF311, ZNF322, ZSCAN12, ZSCAN16, ZSCAN23, ZSCAN31, ZSCAN9
Column: Table_1.xlsx-Table_S8_Gene_analysis-Table_S8_Summary_statistics_for_significant_genes_P_2_50E-6_identified_in_the_gene_analysis
Caption: 2.38 × 10-6 across several SNP weight sets in AITD ( Figure 1 ; **Supplementary Table S1**)  Click here for additional data file

Genes (398): ABCF1, ABHD16A, ABT1, ACAD10, ACAP1, ACO2, ACTRT3, ADAD1, AGER, AGO2, AGPAT1, AGRP, AHI1, AIF1, ALDH16A1, ALDH2, ANP32B, AP4B1, APOM, ARAP1, ARID4B, ARID5B, ASCC2, ATAT1, ATF6B, ATP6V1G2, ATXN2, B3GALT4, BACH2, BAG6, BAZ2B, BCL2L12, BCL2L15, BCL7A, BLK, BLTP3A, BRAP, BRD2, BRD7, BTN1A1, BTN2A1, BTN2A2, BTN3A2, BTN3A3, C12orf42, C1QTNF6, C2, C4A, C4B, C6orf136, C6orf15, C6orf47, CAMSAP2, CARMIL1, CARMIL2, CBLB, CCDC134, CCDC63, CCDC88B, CCHCR1, CCN4, CCR6, CD226, CD247, CD302, CD44, CD69, CD86, CDHR5, CDSN, CEP128, CEP43, CFB, CLEC2D, CLIC1, COL11A2, CORO2A, CSDC2, CSNK2B, CTLA4, CTSB, CUTA, CUX2, CX3CR1, CYP21A2, DAXX, DCLRE1B, DDAH2, DDR1, DDX39B, DEFB134, DEFB136, DHX16, DXO, EGFL8, EHMT2, ERBB3, ERI1, ERP29, ESRP2, FADS1, FADS2, FAM167A, FGD2, FKBP5, FKBPL, FLOT1, FOXE1, FOXK1, GABBR1, GALK1, GARIN3, GATA4, GIGYF1, GLIS3, GLS, GNL1, GPANK1, GPR183, GPSM3, GPX5, GPX6, GTF2H4, H1-1, H1-5, H2AC14, H2AC16, H2AC6, H2BC13, H2BC15, H3C11, H3C12, H3C3, H4C1, H4C13, H4C2, HECTD4, HEMGN, HFE, HIPK1, HLA-A, HLA-B, HLA-C, HLA-DMA, HLA-DMB, HLA-DOA, HLA-DOB, HLA-DPA1, HLA-DPB1, HLA-DQA1, HLA-DQA2, HLA-DQB1, HLA-DQB2, HLA-DRA, HLA-DRB1, HLA-DRB5, HLA-F, HORMAD2, HSD11B2, HSD17B8, HSPA1A, HSPA1B, HSPA1L, ICOS, IER3, IL21, IL2RA, ILDR1, ILRUN, INPP5B, IQCN, IRF3, IRF4, IRF7, ITGB3, ITK, JAK1, JUND, KIFC1, KLRB1, LPP, LRRC36, LSM2, LST1, LTA, LY6G5B, LY6G5C, LY6G6C, LY6G6F, MACIR, MAGI3, MAPKAPK5, MARCHF7, MAS1L, MAST3, MCCD1, MEI1, MFHAS1, MFSD6, MICA, MICB, MLH1, MMEL1, MOG, MPIG6B, MPV17L2, MRPS18B, MSH5, MSRA, MTMR3, MTMR9, MUC21, MUC22, MUCL3, MYH15, MYNN, NAA25, NAB1, NCR3, NEK6, NELFE, NEMP2, NEU1, NF2, NFATC1, NFKBIL1, NKAPL, NKX2-3, NOTCH4, NRM, NTRK1, OLFML3, OR10C1, OR11A1, OR12D3, OR2B2, OR2B3, OR2H1, OR2H2, OR2J2, OR2J3, OR5V1, PBX2, PDE4C, PDE8B, PFKFB3, PGBD1, PHETA1, PHF1, PHF20L1, PHF5A, PHRF1, PHTF1, PIH1D1, PIK3R2, PIK3R5, PLEKHA1, PLGRKT, POGLUT1, POLR3H, POM121L2, POU5F1, PPP1R11, PPP1R18, PPT2, PRAG1, PRCC, PRMT1, PRR12, PRR3, PRRC2A, PRRG2, PRRT1, PRXL2B, PSMB7, PSMB8, PSMB9, PSORS1C1, PSORS1C2, PTPN11, PTPN2, PTPN22, RAB2A, RAB5B, RAB5C, RAC2, RASGRP1, RBM17, RERE, RETNLB, RING1, RNASET2, RNF5, RP1L1, RPH3A, RPL6, RPP21, RPS18, RPS26, RPS6KA4, RSBN1, RTKN2, RXRB, SAPCD1, SCAF1, SCAND3, SCGN, SESN1, SFTA2, SH2B3, SH2D2A, SIDT2, SIK3, SKIC2, SLC15A2, SLC17A1, SLC17A2, SLC17A3, SLC17A4, SLC1A2, SLC25A37, SLC35G5, SLC44A4, SLC45A1, SNRPC, SPATA13, SSTR3, STARD10, STAT1, STAT3, STAT4, SUOX, SYNGAP1, TAP1, TAP2, TBKBP1, TBX21, TCF19, TEF, TERT, TG, TICAM1, TIMMDC1, TIMP4, TLR3, TMEM116, TMEM71, TMOD1, TNF, TNKS, TNXB, TOB2, TPO, TPPP3, TRAFD1, TRIM14, TRIM26, TRIM27, TRIM31, TRIM38, TRIM39, TRIM39-RPP21, TRMO, TSBP1, TSHR, TSNAXIP1, TUBB, TULP1, UBD, UNK, UQCR10, VARS1, VARS2, VAV3, VPS52, VWA7, WDR46, WHR1, XKR6, ZBTB12, ZBTB22, ZBTB9, ZC3H7B, ZDHHC1, ZFP57, ZKSCAN3, ZKSCAN4, ZKSCAN8, ZMAT5, ZNF165, ZNF184, ZNF311, ZNF322, ZSCAN12, ZSCAN16, ZSCAN23, ZSCAN31, ZSCAN9
Column: Table_1.xlsx-Table_S8_Gene_analysis-Unnamed_9
Caption: 2.38 × 10-6 across several SNP weight sets in AITD ( Figure 1 ; **Supplementary Table S1**)  Click here for additional data file

Genes (25): ACAP1, BACH2, BLTP3A, BRD7, CD226, CUTA, CYP21A2, FOXK1, GIGYF1, INPP5B, IRF3, MMEL1, MSH5, MSRA, NEU1, PLEKHA1, PPP1R18, RAB2A, RERE, RNASET2, SESN1, SUOX, TEF, TPO, ZDHHC1
Column: Table_1.xlsx-Table_S11_PheWAS-Table_S11_The_result_of_phenome-wide_association_study_PheWAS
Caption: 2.38 × 10-6 across several SNP weight sets in AITD ( Figure 1 ; **Supplementary Table S1**)  Click here for additional data file

Paper: PMC10183592
